Source: Rummagene, which extracts columns of genes from supplementary tables. Genes are given as human symbols even where the study used another organism, and not in the table's order.

Genes (11): CD163, CD14, EGFR, TNF, RPL32, TLR2, TLR4, IL1B, TP63, KRT5, SPI1
Column: 13567_2025_1638_MOESM1_ESM.xlsx-List_of_Oligos-Oligonucleotides_used_in_qPCR

Genes (15): SOX4, MACROD2, DHX8, FMO4, PRKN, OSBPL8, CDKN2A, APOA4, SCMH1, CDKN2B, CCNY, ETV4, FMO3, APOA1, ZDHHC17
Column: 13567_2025_1638_MOESM2_ESM.xlsx-Structural_Variation-Unnamed_1

Paper: PMC12539023
